Paper: PMC11348387
Gene lists read by software from the paper's tables and supplementary files (Rummagene). Names were converted to human gene symbols, whatever the organism studied; row order is not kept.

Column: RA-014-D4RA03485F-s001.pdf-0-Atom; RA-014-D4RA03485F-s001.pdf-0-Atom_1
Genes (6): C2, C3, C4A, C5, C6, C7

Column: RA-014-D4RA03485F-s001.pdf-2-Atom_1
Genes (16): C2, C3, C4A, C5, C6, C7, C9, CD82, CKLF, MIEN1, NUCLEOLIN, PLAC8, POLR3G, POLR3H, SUPT20H, TBL1XR1
